Paper: PMC3295715
Gene lists read by software from the paper's tables and supplementary files (Rummagene). Names were converted to human gene symbols, whatever the organism studied; row order is not kept.

Column: 1471-2164-13-50.nxml--Unnamed_3
Caption: marked in the list of all T09 target genes (see additional file 5: Table S**2**)  LXR target genes with peaks in proximal regionGeneNACARPLP1CALM2PFDN5LOC653314RANBP1ABCA1ABCG1LOC731640TRIM2HSPC152NDUFB10TRIT1HNRPUL1PRMT6BRD7GAPVD1MYLIPSLC25A44FTHL2ETF1SWAP70PRDX2PTGES3RFC4ZBTB4SORT1HNRNPABRXRAARF4SLC3A2
Genes (28): ABCA1, ABCG1, ARF4, BRD7, CALM2, ETF1, GAPVD1, HNRNPAB, HNRNPUL1, MYLIP, NACA, NDUFB10, PFDN5, PRDX2, PRMT6, PTGES3, RANBP1, RFC4, RPLP1, RXRA, SLC25A44, SLC3A2, SORT1, SWAP70, TRIM2, TRIT1, TRMT112, ZBTB4

Column: 1471-2164-13-50-S5.XLS-1_gene_expression_data_all_gene-Unnamed_5
Caption: expression microarrays. Statistical analysis detected 1713 regulated genes (P < 0.01), out of which 12**5**  Additional file 5Table S2. Differentially expressed genes in a human macrophage-type cell line. Columns indicate the chromosome, start of the T09 target gene, log2 expression after T09- and vehicle-treatment, adjusted P-value for gene expression difference, gene name and FC. The detected LXR binding locations within proximal (± 100 kb) and distal (± 1 Mb) area from the respective gene TSS are displayed on the right side of the table  Click here for file
Genes (1567): A2M, AASDHPPT, AATF, ABCA1, ABCA13, ABCB10, ABCC10, ABCE1, ABCG1, ABHD17C, ABHD2, ABHD5, ABL1, ABRACL, ACADM, ACADVL, ACBD3, ACER3, ACKR3, ACOT7, ACP3, ACSL3, ACSL4, ACTB, ACTG1, ACTL6A, ACTR1B, ACTR2, ACTR3, ACTR6, ACVR1, ACYP1, ADAM10, ADAM17, ADAM9, ADAMDEC1, ADIPOR1, ADK, ADM, ADNP2, ADSS2, AFG2B, AGAP3, AGL, AGPAT4, AGPAT5, AGTPBP1, AHSA1, AIRE, AKAP10, AKAP11, AKIRIN1, AKR7A3, ALAD, ALCAM, ALG5, ALG8, ALPP, ALS2, ALYREF, AMD1, AMFR, AMY1C, ANAPC13, ANAPC7, ANKRD10, ANKRD12, ANKRD17, ANKRD33, ANTXR1, ANTXR2, ANXA1, ANXA11, ANXA5, AP1G1, AP1S1, APAF1, APBA3, APH1A, APTX, AQR, ARCN1, ARF4, ARFIP1, ARGLU1, ARHGAP1, ARHGAP10, ARHGAP21, ARHGAP30, ARHGEF19, ARID3A, ARL1, ARL14EP, ARL16, ARL5A, ARL6IP5, ARL8B, ARMC1, ARMC10, ARMCX6, ARMH3, ARPC1B, ARPC2, ARPC3, ARPC5, ARPP19, ARV1, ASAP1, ASCC3, ASPM, ASXL1, ATF3, ATF4, ATP1A1, ATP1B1, ATP1B3, ATP2C1, ATP5F1C, ATP5MG, ATP5PB, ATP5PD, ATP5PO, ATP6AP2, ATP6V1A, ATP6V1E1, ATP6V1G1, ATRAID, AUP1, AURKAIP1, AZIN1, B2M, B4GALT5, BABAM2, BAX, BAZ1B, BCAT2, BCL2L13, BCL2L2, BCLAF1, BET1, BEX1, BEX4, BHLHE40, BICD2, BICRA, BICRAL, BID, BIRC2, BIRC5, BIVM, BLCAP, BLOC1S5, BLZF1, BMAL1, BMI1, BMPR2, BMS1, BNIP3, BORA, BPNT2, BRD7, BRD8, BRIX1, BTAF1, BTBD10, BTD, BTF3, BTG1, BTG3, BTK, BTN2A1, BUB1, C12orf43, C18orf21, C1orf216, C2orf76, C5orf15, C6orf62, CA2, CALM2, CAMSAP2, CANX, CARM1, CASP1, CASP4, CASP9, CAST, CATSPER2, CAVIN3, CBLL1, CCDC25, CCDC50, CCDC91, CCL3L1, CCL4L1, CCN1, CCNE1, CCNG1, CCP110, CCR6, CCT3, CCT6A, CD163, CD276, CD36, CD44, CD47, CD58, CD82, CD83, CDAN1, CDC26, CDC42, CDC42SE2, CDC50A, CDC5L, CDH2, CDK11B, CDK5RAP3, CDK9, CDKL3, CDKN1B, CDKN2AIP, CDV3, CEBPB, CEBPZ, CEMIP, CENPW, CEP250, CEPT1, CERK, CERS5, CFAP36, CFLAR, CGGBP1, CGRRF1, CHAMP1, CHCHD2, CHD1, CHMP4B, CHMP5, CHSY1, CHURC1, CIAO2A, CIAPIN1, CIP2A, CIPC, CISD1, CITED2, CKAP5, CKLF, CKS2, CLCN3, CLDND1, CLEC2D, CLIC4, CLIP1, CLMP, CLPX, CLTA, CMIP, CMPK1, CMTM7, CNBP, CNEP1R1, CNIH1, CNIH4, CNNM4, CNOT10, CNOT7, CNOT8, CNPY2, CNR1, COG5, COIL, COMMD10, COMMD2, COMT, COP1, COPS7B, COPS8, COQ6, CORO1C, COX15, COX6C, COX7A2, COX7B, COXFA4, CPNE1, CPNE8, CPQ, CPSF3, CREB1, CREB3L2, CRISPLD2, CRYZ, CS, CSNK2A1, CSNK2B, CTBS, CTH, CTHRC1, CTNNAL1, CTSC, CTSH, CTSL, CUL4A, CUL5, CUTC, CWC27, CXCL5, CXXC1, CYB5R4, CYLD, CYP19A1, CYP1B1, CYP20A1, CYSLTR1, CYSTM1, CYTH4, DAB2, DBI, DCAF12, DCBLD2, DCP2, DCPH1, DCUN1D4, DCUN1D5, DDX1, DDX17, DDX39A, DDX3X, DDX47, DDX51, DDX52, DDX59, DECR1, DEDD, DEGS1, DEK, DENND4C, DENND6A, DENR, DERL1, DERPC, DESI2, DEXI, DHPS, DHRS7, DHX15, DHX29, DHX40, DIMT1, DIP2B, DIPK2A, DIRAS2, DISP1, DLAT, DLD, DMC1, DNAJA2, DNAJB14, DNAJC10, DNAJC13, DNAJC15, DNAJC5, DNAJC7, DNASE1L1, DNER, DNM1L, DNTTIP1, DOCK8, DOLK, DONSON, DPF2, DPM1, DPP3, DR1, DROSHA, DSN1, DSTN, DTNA, DUSP10, DUSP18, DUSP3, DUSP4, DUSP6, DVL3, DYNLRB1, DYNLT3, DYRK1A, EAF2, EBP, EBPL, ECI2, ECPAS, EDF1, EEF1B2, EEF1E1, EEF2KMT, EFCAB14, EGR1, EI24, EID2B, EIF1AX, EIF1AY, EIF1B, EIF2AK2, EIF2B1, EIF3A, EIF3K, EIF4EBP2, EIF4G2, EIF4H, EIF6, ELF4, ELOVL5, EMC6, EMP1, ENO1, ENOSF1, ENSA, ENY2, EOLA2, ERCC1, ERCC2, ERCC3, ERLIN2, ERMAP, ETF1, ETFRF1, ETNK1, ETS1, ETS2, EVI2A, EXOC1, EXOSC10, EXOSC3, EXOSC8, EZR, F8A1, FABP5, FADD, FAHD1, FAIM, FAM111A, FAM120A, FAM133B, FAM13B, FAM81A, FAR2, FASTK, FASTKD5, FBXO28, FBXO32, FBXO7, FBXO8, FBXW11, FBXW7, FCRLB, FDFT1, FEM1C, FH, FHL2, FIBP, FIG4, FILIP1L, FKBP14, FKBPL, FKTN, FMNL3, FN3KRP, FOXN2, FRG1, FRMD4A, FTH1, FUT8, FXYD5, G3BP2, GABPB2, GADD45A, GAK, GAPDH, GAPVD1, GBE1, GCC1, GCLC, GCLM, GDI2, GET1, GFM1, GFPT1, GFPT2, GGH, GGT1, GIMAP5, GIMAP8, GJC1, GLIS3, GLMN, GLOD4, GLRX3, GLS, GMFB, GMPR2, GNA13, GNA15, GNAI3, GNAQ, GNB1, GNE, GNL2, GNLY, GNPDA1, GOLGA5, GOLPH3, GON4L, GON7, GORASP1, GPBP1L1, GPNMB, GPR137, GPR183, GPR68, GPX4, GRB14, GRIPAP1, GRPEL1, GSTCD, GTF3A, GTF3C6, GTPBP4, GTPBP8, GUSB, GYG1, H1-2, H3-3A, HACD2, HACD3, HARS1, HAT1, HCFC1, HDAC2, HDDC2, HDHD5, HEBP1, HEBP2, HECA, HELQ, HERPUD1, HERPUD2, HGS, HIGD1A, HINFP, HLA-DRB1, HMCES, HMGN1, HNMT, HNRNPA2B1, HNRNPAB, HNRNPD, HNRNPH2, HNRNPK, HNRNPR, HNRNPUL1, HOPX, HPCAL1, HPF1, HPRT1, HS3ST3A1, HSD17B11, HSD17B12, HSP90AA1, HSPA1A, HSPA4, HSPB1, HSPD1, HSPE1, HSPH1, HTATIP2, HYPK, IBTK, ICAM3, ID2, IDH3A, IDS, IFI16, IFI27L2, IFIT3, IFITM2, IFT27, IFT52, IL10RB, IL1RN, IMMT, IMPA1, IMPDH1, ING2, ING3, INPPL1, INSIG2, INTS5, IP6K1, IPO9, IQGAP1, IREB2, IRF2BPL, IRF5, IRX5, ISOC1, ITGAE, ITGAX, ITGB1BP1, ITGB5, ITIH5, IVNS1ABP, JAK1, KANK2, KANSL1, KARS1, KBTBD11, KCNH6, KCTD12, KCTD3, KCTD5, KCTD6, KDM5B, KDSR, KHDC4, KHDRBS1, KHNYN, KIF1B, KIFBP, KLF6, KLHDC2, KLHL24, KMT5B, KPNA1, KPNA3, KPNB1, KRCC1, KTN1, KXD1, KYAT3, KYNU, L3HYPDH, L3MBTL2, LACTB, LAMP2, LAMTOR1, LAMTOR3, LAMTOR5, LAP3, LAPTM4B, LARP1, LARP1B, LARP7, LASP1, LBH, LBR, LCLAT1, LDHB, LEPROT, LEPROTL1, LGALS8, LGMN, LHFPL2, LILRB3, LIMS1, LIN9, LLPH, LMBR1, LMNB2, LMO4, LOXL3, LPL, LRIG1, LRPPRC, LRR1, LRRC37B, LRRC8C, LSM5, LTAP1, LY96, LYAR, LYPLA1, LYPLAL1, LYSMD2, LYST, LZTFL1, MAD2L1, MAEA, MAK16, MAN2A1, MAP1LC3B, MAP3K1, MAP3K7CL, MAPKAPK5, MARK3, MAT2B, MATR3, MBD1, MBNL1, MCCC1, MCEE, MCFD2, MCL1, MCM10, MCM2, MCM4, MCMDC2, MCUB, ME1, ME2, MED8, MEI1, MERTK, METRNL, METTL25B, METTL5, MFAP1, MFSD1, MGAT2, MGAT4A, MGMT, MGST1, MIA3, MICB, MICU2, MID1IP1, MIF, MINDY3, MIS12, MKNK1, MLKL, MLLT10, MMADHC, MMP1, MMP12, MMP19, MMP3, MMP7, MND1, MORF4L1, MORF4L2, MPC1, MPV17, MRAS, MRPL13, MRPL15, MRPL18, MRPL32, MRPL34, MRPL42, MRPL44, MRPL45, MRPL50, MRPL52, MRPS12, MRPS17, MRPS18B, MRPS21, MRPS27, MRPS28, MRPS35, MS4A7, MSANTD3, MSH6, MSL3, MSMO1, MT1F, MTCP1, MTDH, MTFP1, MTFR1, MTHFD2, MTMR12, MTNAP1, MTPN, MTREX, MTRR, MTX2, MXD4, MYLIP, MYO1B, MYO5A, MYO9A, MYOF, NAB1, NABP1, NACA, NAE1, NAMPT, NAP1L1, NARF, NARS1, NCAPD3, NCAPG, NCBP2, NCK1, NCK2, NCKAP1, NCOA3, NCS1, NCSTN, NDFIP1, NDUFA10, NDUFAB1, NDUFAF3, NDUFAF4, NDUFAF5, NDUFAF6, NDUFB10, NECTIN3, NEDD4L, NELFCD, NEMF, NETO2, NFATC3, NFE2L1, NFE2L2, NFRKB, NFX1, NGDN, NIBAN1, NIFK, NIN, NIPSNAP2, NLRP3, NLRP8, NMD3, NME1, NME7, NMI, NMT1, NNT, NOC3L, NOL11, NOL7, NOMO2, NOP56, NPTN, NR1H3, NRG1, NRP1, NSA2, NSF, NSMCE4A, NSUN2, NT5C3A, NT5E, NTAN1, NUBP1, NUCB2, NUCLEOLIN, NUDT21, NUFIP2, NUP43, NUP54, NUSAP1, OAS1, OCIAD1, OGFRL1, OGT, OLFML2B, OPA3, OPN3, OPTN, ORC3, ORC6, OSTC, PABPC1, PAK1, PAK2, PAPOLA, PARL, PARP2, PARP8, PBDC1, PCBP2, PCDH20, PCDHGB6, PCM1, PCMT1, PCNA, PCNT, PCNX1, PCNX4, PCOLCE2, PDCD10, PDCD6, PDE4C, PDGFC, PDGFRA, PDHA1, PDHX, PDPK1, PDXK, PEDS1-UBE2V1, PER2, PEX11B, PEX5, PFDN1, PFDN5, PFKFB3, PFKP, PGAM4, PGK1, PGRMC2, PHAX, PHB2, PHF11, PHF14, PHIP, PHKB, PHYH, PI4KA, PICALM, PID1, PIGH, PIGY, PIP4P2, PIR, PITPNB, PJA2, PKD2, PLCG2, PLEKHB2, PLIN3, PLPP6, PMPCA, PNN, PNO1, PNPO, PNPT1, PNRC2, POC1B, POFUT1, POGLUT1, POLD3, POLR1C, POLR1D, POLR2B, POLR2D, POLR2J, POLR2J3, POMGNT1, POMP, PPA2, PPAN, PPCS, PPIC, PPIE, PPIG, PPIP5K1, PPM1B, PPP1CB, PPP1CC, PPP1R18, PPP2R3C, PPP2R5A, PPP2R5D, PPP3CA, PPP3CB, PPP4R1, PPP6C, PPT1, PRADC1, PRAME, PRCP, PRDM1, PRDX2, PRDX4, PRDX5, PRELID1, PRIM1, PRKAR1A, PRKCA, PRKCD, PRKRA, PRMT3, PRMT6, PRPF40A, PRPS1, PRPS2, PRPSAP2, PRR16, PRRC1, PSAP, PSAT1, PSMA1, PSMA2, PSMA3, PSMA4, PSMA5, PSMA6, PSMB1, PSMB8, PSMC4, PSMC5, PSMD14, PSMD2, PSMD4, PSMD6, PSMD7, PSME2, PSMG1, PTBP3, PTGER2, PTGER4, PTGES3, PTGS1, PTGS2, PTP4A1, PTPN1, PTPN12, PTPRK, PTS, PUF60, PUM1, PURA, PYGL, QPRT, RAB11FIP5, RAB21, RAB23, RAB4A, RAB5A, RAB5B, RAB8B, RABGGTB, RAD17, RAD23B, RAI14, RALBP1, RANBP1, RAP1GDS1, RAPGEF1, RAPGEF6, RASD2, RASSF2, RB1CC1, RBBP5, RBIS, RBL1, RBM12, RBM15, RBM25, RBM34, RBM4, RBM4B, RBMS1, RBX1, RCBTB2, RCN1, RDH11, RDH14, RDX, RECQL, REEP5, RERE, RETREG2, RFC1, RFC4, RFXANK, RGMB, RGS1, RGS10, RGS16, RGS2, RHBDF1, RHBDF2, RHOA, RIN2, RIOK3, RIPK1, RMI1, RNASEL, RND3, RNF103, RNF114, RNF115, RNF121, RNF13, RNF130, RNF135, RNF14, RNF145, RNF181, RNF20, RNF38, RNF4, RNF41, RNF8, RNGTT, RNMT, RO60, RP2, RPA1, RPA3, RPF1, RPL11, RPL14, RPL17, RPL19, RPL21, RPL23, RPL23A, RPL3, RPL36AL, RPL37A, RPL5, RPL9, RPLP0, RPLP1, RPLP2, RPN2, RPS13, RPS15, RPS15A, RPS16, RPS18, RPS19, RPS20, RPS27, RPS28, RPS3A, RPS6, RPS9, RPUSD4, RRAGC, RRAS2, RREB1, RRM2, RRP15, RRP1B, RSL1D1, RSPH3, RSRC2, RSU1, RTCA, RTF2, RTN3, RTN4, RTRAF, RUFY1, RUNDC1, RWDD4, RXRA, RYK, S100A8, S100A9, SAAL1, SACM1L, SAP30, SAP30L, SAR1B, SASH1, SAXO6, SCAMP2, SCD, SCFD1, SCO1, SCOC, SCYL2, SDCBP, SDE2, SDHA, SDHAF3, SDHD, SEC14L1, SEC23B, SEC31A, SEC61B, SEC61G, SELENOI, SELENOS, SERINC1, SERINC3, SERTAD3, SF3B3, SF3B5, SF3B6, SGK3, SH3BGRL, SH3KBP1, SHC1, SHFL, SHROOM2, SHROOM4, SIN3A, SIPA1L2, SIRAL1, SIRPA, SKIC3, SLBP, SLC12A8, SLC15A3, SLC16A3, SLC16A6, SLC22A4, SLC25A24, SLC25A3, SLC25A37, SLC25A40, SLC25A43, SLC25A44, SLC25A46, SLC30A9, SLC33A2, SLC35A2, SLC35A3, SLC35B3, SLC35F2, SLC36A1, SLC36A4, SLC38A1, SLC38A2, SLC39A10, SLC3A2, SLC43A3, SLC44A4, SLC4A7, SLC5A6, SLC66A3, SLC71A2, SLC7A7, SLC9A1, SLK, SLTM, SMAD2, SMAD5, SMARCA2, SMARCC1, SMC2, SMC4, SMG9, SMNDC1, SMPDL3A, SMUG1, SMYD3, SNAPC3, SNRNP27, SNRNP40, SNRPA1, SNRPC, SNUPN, SNX14, SNX3, SNX4, SNX6, SNX7, SOD1, SOD2, SON, SORD, SORT1, SOX13, SP3, SPAG9, SPAST, SPATA20, SPG21, SPG7, SPIN4, SPOCD1, SPPL2A, SPRED2, SPRY2, SPTLC1, SRF, SRGN, SRI, SRP19, SRP54, SRP72, SRP9, SRPRA, SRSF1, SRSF2, SRSF5, SRXN1, SSB, SSBP1, SSBP2, SSR1, ST13, ST3GAL1, ST6GAL1, STAG1, STAG2, STARD7, STAT3, STIL, STK17B, STK26, STK38L, STOM, STRAP, STRN, STUB1, STX11, STX2, STX6, STX7, STXBP3, SUB1, SUCLA2, SUCLG2, SULT1A1, SUMO2, SUPT4H1, SUZ12, SWAP70, SYNCRIP, TAF1C, TAF7, TAMM41, TANGO2, TARS1, TASOR, TATDN2, TBC1D15, TBC1D5, TBCE, TBK1, TBPL1, TCEAL8, TCEAL9, TCF12, TCP1, TCTA, TERF1, TEX10, TEX261, TEX9, TFAP2A, TFB2M, TFG, TFPI2, TGFBR2, THAP10, THBD, THOC1, THOC2, TIAL1, TIMM21, TIMM23, TIMM29, TJP2, TLE4, TLR6, TM2D1, TM2D3, TM4SF19, TM9SF2, TMED7, TMEM131, TMEM135, TMEM14A, TMEM14B, TMEM17, TMEM183A, TMEM186, TMEM200A, TMEM218, TMEM230, TMEM267, TMEM41B, TMEM50B, TMEM51, TMEM69, TMEM80, TMEM97, TMPRSS15, TMSB10, TMX3, TNF, TNFAIP3, TNFRSF12A, TNFSF14, TNIP2, TNK2, TOB1, TOMM5, TOMM7, TOP1MT, TOPBP1, TOPORS, TOR1AIP1, TOR3A, TPT1, TRA2B, TRAF3, TRAF6, TRAM2, TREM2, TRIM2, TRIM21, TRIM24, TRIM37, TRIM58, TRIM8, TRIP12, TRIR, TRIT1, TRMT112, TRMT5, TRNT1, TSEN15, TSEN54, TSLIG3A, TSPAN3, TSPYL1, TSPYL4, TSPYL5, TTK, TUBA1A, TUBA1B, TUBA4A, TUBB, TUBG1, TUBG2, TWSG1, TXN, TXNDC12, TXNDC17, TXNRD1, TYW2, U2SURP, UBE2C, UBE2E1, UBE2E3, UBE2K, UBE2N, UBE2Q2, UBE2T, UBE2V2, UBE2W, UBE3C, UBE4A, UBL4A, UBL5, UBL7, UBLCP1, UBN1, UBP1, UBQLN2, UBR4, UBR5, UBR7, UFC1, UGDH, UGP2, UNG, UQCC1, UQCR10, UQCRB, UQCRC2, URGCP, USO1, USP1, USP13, USP14, USP16, USP38, USP4, USP7, USP8, UTP14A, UTP6, VAMP4, VAMP7, VAV3, VBP1, VCPIP1, VCPKMT, VHL, VIM, VKORC1, VMP1, VPS13C, VPS26A, VPS29, VPS36, VPS37A, VRK3, VTA1, WAC, WARS1, WDFY1, WDR1, WDR12, WDR20, WDR26, WDR37, WDR45, WDR45B, WDR82, WDSUB1, WNK1, WRNIP1, WTAP, WWP1, XAGE1B, XBP1, XPO1, XPR1, XRCC6, XRN2, YAE1, YARS2, YBEY, YBX1, YEATS2, YEATS4, YIPF4, YTHDF2, YWHAB, YWHAG, YWHAQ, YY1, ZBED5, ZBTB33, ZBTB4, ZC3H14, ZC3H15, ZCCHC7, ZEB2, ZFP36L1, ZFP69B, ZFR, ZMAT2, ZMPSTE24, ZMYM4, ZMYM6, ZMYND19, ZNF146, ZNF189, ZNF217, ZNF22, ZNF24, ZNF281, ZNF296, ZNF302, ZNF428, ZNF529, ZNF549, ZNF577, ZNF622, ZNF627, ZNF652, ZNF684, ZNF69, ZNF804A, ZNF83, ZNF830, ZNG1E, ZNHIT3, ZNRD2, ZNRF3, ZPR1, ZRANB2, ZSWIM6, ZUP1, ZWINT, ZZZ3
